Paper: PMC12830676
Source: Rummagene, which extracts columns of genes from supplementary tables. Genes are given as human symbols even where the study used another organism, and not in the table's order.

Column: 41598_2025_32831_MOESM5_ESM.pdf-0-NFY
Genes (8): CEBPA, SP2, KLF5, GFY, ELF1, CREB1, RUNX1, EHF

Column: 41598_2025_32831_MOESM13_ESM.xlsx-Sheet_1-Overlapping_significant_targets
Genes (829): LRRC41, LAMTOR4, RNF20, LRCH1, SOS2, EIF2S2, HEATR3, MANBA, PPRC1, NIBAN3, FBXL16, SLC3A2, UTRN, PLAUR, ZDHHC3, PDK3, DUSP1, ZFP62, ALYREF, PIK3R1, INPP5A, LIMK2, TEF, SH2D3C, SOCS1, ZKSCAN2, BTG2, SLC16A3, EBF1, ZBTB18, RTF2, PRDX1, CTDSP2, SSNA1, RBM23, DDX19A, GTF2A1, LYN, PSMC1, TICAM1, C8orf58, MED12, WDR89, SDE2, EVI5, GPR132, PFDN2, RPAIN, TRAF3IP3, ZNF318, TRIM14, TDP1, GBP4, PPTC7, EOMES, GIMAP6, GABARAPL1, GPATCH2, ZKSCAN4, GATA3, HDHD3, ARHGEF40, PNPLA7, EIF2AK3, RESF1, CTR9, TRAFD1, EIF1, ZBTB16, EMC7, TOE1, REPS1, PTPN7, OASL, ZNF331, CDKN1B, ZBTB45, TCTA, RIN1, CEP250, ITPRIPL2, ATP6V1B2, PCYOX1, DR1, DAPK3, IER2, CRLF3, SKP1, PLK3, ITPRIP, GNA13, VPS33A, IL7R, PSMB5, ZNF586, KPNA2, ZNF226, CLASP2, TSPYL2, KDM8, NR4A2, PPP1R15A, MMAA, FBN2, PDK1, VPS37A, STIMATE, IL15, ZFYVE26, CARD16, ING1, CD2, CGAS, AUH, CYB5D2, SPIDR, RMC1, ZBTB20, TRAPPC5, LRRC8C, ARID5A, CSRNP1, HMGCL, SNX13, THAP4, OSBPL9, NOTCH2NLC, CCNH, CES4A, SERPINH1, PELI1, DGKH, RAC2, MPZL1, ARMCX6, CSTF3, DYRK1A, TXNL4A, PTRH2, HSPA5, CYTH1, PDE12, SYNE3, PDE3B, NPRL2, RNF169, ZNF791, OTUD3, CPEB4, MINK1, ACOX1, RAB9A, PER1, ZXDC, BBLN, TXNIP, KIF1B, FAM89B, CYC1, LARS2, CCDC9, IL32, APAF1, LAX1, IL16, NEU3, GPCPD1, PLEKHF1, CCT3, GNGT2, CHPT1, COA1, C16orf54, KLF9, MCM2, INPP5K, ZBTB5, POC5, RNF214, GIMAP1, MTA3, FOSB, UBE4A, JARID2, GPATCH11, BCORL1, C17orf107, ANKRD11, TOB2, MRPL24, GGPS1, BRD8, GBP5, BRD1, H3-3A, CAPN5, FMNL2, MROH1, NDUFA10, ATG7, CSNK1A1, MAPK8IP3, TMEM39A, WSB1, PIM3, FKBP5, DDX23, CSK, HNRNPU, KBTBD6, POGZ, ARL8A, RTL6, RSPRY1, ZNF460, ZBTB7B, KDM7A, PRKAR2A, NABP1, PKN2, CTNNBIP1, GIMAP4, SHARPIN, PPCDC, CNN2, BTBD9, MAP2K2, ATP10D, ADO, UVRAG, MINDY1, CISD2, TAPBPL, BLTP3B, VEGFA, YDJC, PCID2, MYCBP, ADRB2, UBC, H2BC5, GTF2E1, CDK9, SPRYD4, DHX36, EI24, B4GALT1, THBS3, ACTR1A, CAMSAP1, SLFN12, CCDC57, TLE1, TMEM14B, SOCS3, LIMD1, CEP164, TBX21, INTS8, RPP38, ZNF394, RBM6, TOB1, ASXL1, SOX12, SLAMF7, IFITM1, COG2, POLR3D, CDCA7L, SCFD2, TRADD, FOXO1, CD28, MR1, WDR82, SDF4, SLC35D1, MAP4K4, TAMALIN, AFG2B, MSANTD4, DENND5B, ZNF146, ARPIN, MCMBP, C19orf53, ZNF276, BRF1, RHOB, CDKN2D, AFF3, NPC1, ASPSCR1, LPIN1, NSA2, NLN, SH3TC1, KDM4C, HERPUD1, PABPC4, RNF38, RMND5A, DUSP5, SAT1, ZNF268, TNFRSF13C, FAM117A, CD55, EEIG2, MRPL44, PDCL3, CHAF1A, NR1H2, KLF7, ZNF628, ZNF236, ZC3H14, UCK2, TRA2B, CRK, TARBP1, PFKFB3, ATF4, ZNF302, BANK1, CEMIP2, SIGMAR1, CX3CR1, IRS2, LAPTM4A, S1PR1, ZNF721, APBB1IP, KIF3A, RAB29, EPB41L3, ODC1, CYTIP, STAMBPL1, DDX3X, ZCRB1, PAQR7, KLF11, NUDT22, PAM, CYCS, ABL2, AKAP13, ZNF426, CCDC59, STIP1, RCHY1, KLF10, DAPP1, AKIRIN2, FEZ2, UEVLD, TAF1D, PDE4D, STX7, TMEM38B, CISH, TET3, ZNF749, DCAF7, CD3E, CNOT11, PRIM2, SLC66A2, CNOT6L, YME1L1, PAX5, DMWD, LAS1L, TMTC4, CBX4, EIF4EBP2, CHAMP1, ETS2, NUP50, PPIF, TARS2, THEMIS2, RASGRP3, TNFSF10, CD83, PPP1R3D, SNX29, GNPDA1, RNF167, ANKRD27, TUBB6, BORCS8, PAPOLA, NCLN, TFRC, TAF5, DYNLL1, SLC37A2, MTF1, PAN3, AGPAT4, AKAP19, H1-10, YPEL5, UBQLN4, ZNF845, SAP18, CLK1, CALHM2, HSPA8, STT3A, PIK3IP1, CRKL, ZNF836, RCE1, GIMAP2, ING3, BTN3A2, PCYOX1L, M6PR, IFRD1, FAS, OBSCN, TIMM17A, SLAMF6, PHC1, PRKAG2, INSIG1, GFOD1, WDR70, MAP3K12, ZFAND2A, ACSL1, MED23, PPAN, MDFIC, UBE2G1, RNF144B, SLC2A1, NFKBIZ, NDRG2, TNFSF14, RNF185, BUD13, SLC30A5, CCDC97, SAP30L, PLCG2, ATAD2B, NCOA7, STRADA, SLC2A3, MAD2L1BP, PPP2R5D, RCN2, FBXO33, ZDHHC5, TOP1, GOSR2, JUND, DDIT4, TSLIG3A, PITPNM2, C14orf119, CD3G, OTUD4, CEP43, ACVR1C, SLA, NDUFS6, CCNL1, GIMAP7, RGS19, SIAH1, GPR65, STX5, PIAS1, BEX4, KLHDC4, HAUS3, SFT2D2, FOXK1, UBALD2, METTL22, DUSP2, GIMAP8, PLIN2, MAFK, ALS2CL, ZNF557, CD53, SF1, TXLNG, STX18, NFIL3, GGA1, POLR3C, DDX41, NREP, PUM1, PPP5C, SPTY2D1, GSK3A, ZNF213, ZNF134, TLE3, ZNF737, STK38, EIF1AX, TIRAP, MLF2, FOS, MED13L, MTNAP1, SPRING1, OTUD1, BLOC1S2, HSP90B1, MLEC, MGST3, MEN1, SLC25A16, PCED1B, RHOF, ARID5B, SSU72, CSNK2A2, PPARGC1B, ATXN1L, CTNNB1, HOOK2, BZW1, ZNF71, YAF2, GOLGA5, CARD6, NUMB, GMEB1, GADD45B, ZNF518B, MYPOP, SLC39A8, NCOA3, ASXL2, PIM1, TSC22D3, C11orf24, GSPT2, TNFRSF25, LYAR, GSTM2, SRSF3, THUMPD1, ATP8B2, MAP3K8, CBL, GLUL, PCNA, VAV2, HDLBP, PHACTR1, ZNF189, CAB39L, TNFRSF1A, IKZF3, MTF2, TP53RK, CCDC142, TMEM222, RNF25, FOSL2, BAG3, RNF217, NFKBIE, ATG2A, ZNF83, ZNF45, RAB3GAP2, CYTH2, RRAGA, H3-3B, WDR47, GADD45GIP1, MOSPD2, EIF2S1, SEC11C, ZXDA, TWF1, FOXO3, SBDS, ANKRD44, EIF5, ARHGEF2, BTG1, RIOX1, SIVA1, PET100, MICU2, SYMPK, C21orf91, ZC3H13, SMPD1, QSOX2, ZNF181, CAD, NOTCH2NLA, RNASEL, MYO15B, SFPQ, FXR2, MICALL1, SSH2, TMEM143, RARG, SEC14L1, CCR1, CCT4, ATG12, CD180, IL10RB, ISCA1, STAT2, CCDC12, MRPL49, GUK1, ZNF530, DEPDC5, TGS1, JUN, GLRX, LDLRAD4, CSGALNACT2, COA4, ZNF281, MCL1, KYAT3, MRPS2, ACADSB, YPEL2, NCAPH2, ARCN1, HMGB1, ATP7A, KIAA0040, MMUT, ZNF594, SELENOK, MTERF1, IRF2, SNX20, CCND2, SYT11, FIG4, CDKN1A, QKI, CNIH4, CXCR4, SMAP2, ZNF764, XAF1, SLC17A5, KLHDC3, PPP1R2, TRIB2, IER5, PMAIP1, YOD1, SH3BP5L, CUL5, ZNF26, KLHL9, FBXO3, SRSF5, PHF23, RNPS1, ZC3H12C, ZNF235, TMEM183A, SLC25A14, DOCK2, PPM1B, AMDHD2, TBC1D23, UMPS, MCTP1, MBTD1, DPF2, RBM38, SOS1, FTH1, DENND3, CPT1A, TBL1X, SOCS2, PPID, ZNF510, TDRD3, JMJD8, RANBP2, RABL2B, FAM13A, PDZD8, ZCWPW2, SMAD2, ARMC7, NAMPT, STOM, ZNF217, CNNM2, DENND2D, PCYT2, RGS14, GPRASP1, CDC42, CCP110, USP22, DNM2, ZNF382, RBM3, PLEKHO2, MATCAP1, ZNF397, ZDHHC2, RBBP5, BORCS7, CNPY3, SLC67A2, SLC43A3, ELK3, TMEM250, ENC1, LYSMD4, CEP63, PDK4, FAM193A, CCDC43, EML2, TRMT2B, CHMP5, ST3GAL4, CSTF2T, PIP4K2C, MTMR3, RBM7, CLIP1, CD5, TIA1, SHTN1, MARCHF6, ANK1, ADAM9, MAPK8, ASAH1, PAPSS1, SPN, RER1, TMEM170A, VPS72, DNAJB1, POLR2D, CD27, ADA, NR4A1, UVSSA, GBGT1, RIOK3, IRF8, DUSP6, HIF1A, WIPF1, AP5M1, SYTL3, RBM4, TRAK1, RNF138, GIPC1, NFKBIA, FLAD1, GPR174, STK17B, HSPH1, DNTTIP2, ZNF227, PTPA, GPALPP1, ZNF699, VIPR1, TDRKH, NAA40, UBASH3A, ZBTB10, FCGRT, CDC42EP3, TMEM181, ZFAND5, MYCL, TRMT10C, SLC25A39, TBC1D24, STMN3, SETD2, RPUSD3, SLFN5, KPNA6, MCM3AP, ERCC4, MRPS25, NOSIP, FMNL3, CUEDC1, RNASEH1, ZNF770, DDX54, CASP1, AP1M1, PSMF1, SF3B3, THOC7, OSTM1, PPP4R2, SCAF4, BAP1, PEX10, ZNF234, TNFAIP3, CACTIN, PLAGL2
